Paper: PMC7184798
Source: Rummagene, which extracts columns of genes from supplementary tables. Genes are given as human symbols even where the study used another organism, and not in the table's order.

Column: JBMR-35-528-s001.docx-0-Pos
Caption: rare variants observed were clinically silent, especially with respect to phosphate metabolism (Supplemental Table **S1**)  Supplemental Fig. S1. Plasma pyrophosphate and intact FGF23 in 10‐week Enpp1wt and Enpp1asj/+ male mice. Serum concentrations pyrophosphate and intact FGF23 in 10‐week WT and Enpp1 asj/wt male mice. No significant differences between plasma pyrophosphate was observed, but plasma FGF23 was slightly elevated in the heterozygous mice. *p < 0.05 (Student's unpaired t test). Supplemental Table S1. Mutation status, frequency, phenotype match, inheritance match, and segregation analysis of all rare variants detected by the gene panel analysis. Supplemental Table S2. Bone microstructure assessed at distal tibia by HR‐pQCT and percentages of sex‐ and age‐specific normative data.(26) Supplemental Table S3. Trabecular bone architecture and density of 10‐ and 46‐week‐old wild‐type and heterozygous Enpp1 asj/WT male mice. Supplemental Table S4. Cortical bone architecture and density of 10‐ and 46‐week‐old wild‐type and heterozygous Enpp1 asj/WT male mice. Supplemental Table S5. Trabecular bone architecture and density of 10‐ and 23‐week‐old wild‐type and homozygous Enpp1 asj/asj male mice. Supplemental Table S6. Cortical bone architecture and density of 10‐ and 23‐week‐old wild‐type and homozygous Enpp1 asj/asj male mice. Supplemental Table S7. Skeletal histomorphometry of tibia from 10‐ and 23‐week‐old wild‐type and homozygous Enpp1 asj/asj male mice  Click here for additional data file
Genes (5): ENPP1, FLNB, HSPG2, LMNA, MEGF8
